Paper: PMC4723047
Gene lists read by software from the paper's tables and supplementary files (Rummagene). Names were converted to human gene symbols, whatever the organism studied; row order is not kept.

Column: grsb-10-2016-001.nxml--UPSTREAM_REGULATOR
Caption: can function either as activators or as repressors for the expression of specific genes. **Table 1**  Upstream regulators and their targets in the data setIL6CEBPBSTAT3NFkB (complex)CD44L-triiodothyronineIGF1ERKLEPRBPJNEUROG3PPIFMEF2CMAP3K8D-glucoseButyric acidSTAT5ACDKN2ACORT
Genes (14): CD44, CDKN2A, CEBPB, CORT, IGF1, IL6, LEP, MAP3K8, MEF2C, NEUROG3, PPIF, RBPJ, STAT3, STAT5A

Column: GRSB-10-2016-001-s001.docx-0-Symbol
Caption: of four replicates but not in the normal control cells of the four replicates (**Supplementary Table 1**)  Supplementary Table 1. Uniquely expressed genes activated by butyrate
Genes (263): ABCG4, ACTL8, ACTRT2, ADGRA1, ADH4, ADORA3, ADRB3, AIRE, ALPI, AMBN, ANKRD34C, APLNR, APOA5, APOBEC1, AQP7, AQP9, ARHGEF15, ATP1B2, ATP4B, ATP6V1G3, BPI, BPIFB3, BRINP2, BSND, BTBD17, BTN1A1, C6orf15, CALCA, CAMK2N1, CAMP, CASP14, CATSPER1, CCK, CCL19, CCL24, CCL4, CCR1, CD53, CD70, CD79A, CD8B, CDSN, CDX2, CEACAM18, CHRNA4, CHRNA6, CHRNB4, CLDN23, CLEC12B, CLEC7A, CMKLR1, CMTM5, CNGA2, CRABP1, CRHBP, CRTAM, CRYAA, CRYBA2, CRYGN, CSF3, CST9L, CXCR2, CYP11A1, CYP4A11, CYTL1, DIO3, DUSP9, DYDC2, EIF4E1B, ELFN2, EOMES, ERMN, EVX1, FAM163A, FCRLB, FEV, FGF19, FGF20, FKBP6, FLRT3, FOLR1, FXYD2, GABRD, GAD1, GBP6, GDF10, GDF5, GIMAP1, GIMAP8, GIP, GJB5, GJC3, GLT6D1, GNAT3, GNG8, GOT1L1, GPR142, GRK1, GTSF1L, GUCA1A, GUCA2B, HCRT, HES3, HES4, HTR1B, HTR3A, HTR3C, IFNA16, IGFL1, IGSF9B, IHH, INSL3, INSYN1, ITLN2, JPH4, KCNA5, KCNE4, KCNG4, KCNJ5, KCNK18, KCNK3, KCNQ2, KIRREL2, KLK1, KRT24, KRT31, KRT72, LCN1, LEFTY2, LEP, LHX5, LIN28A, LMX1B, LRRC55, LRRC74A, LRRN1, LRRTM4, LYLDT1, LYZL1, MAGEB16, MAGEB18, MAGEE2, MAT1A, MATN1, MBOAT4, MC4R, MINAR1, MOGAT3, MS4A15, MSTN, MT3, MYH1, MYL2, MYOD1, MYT1, NANOG, NEUROD2, NEUROG3, NLRP8, NPFFR1, NR0B1, NRN1, NTSR1, NXF3, OBP2B, OPN4, OR4D9, OR7D2, OR9Q2, OSTN, OTOL1, OTOP2, OTUD6A, PAEP, PAGE4, PARVG, PCDH9, PIWIL1, PLA2G12B, PLP1, PMP2, POMC, PPY, PRAMEF12, PRND, PRSS16, PRSS50, PRSS54, PSAPL1, PTCHD1, PTGDS, PTGIR, PVALB, PVRIG, RBM24, RBP5, RDH16, REM1, RETN, RGR, RPRML, RS1, RTL9, RTP5, SCGB2A2, SCN2B, SCN4B, SEMA6D, SEPTIN3, SERPINA1, SFRP2, SFTPA1, SIGLECL1, SIX3, SLC22A17, SLC22A2, SLC22A6, SLC22A7, SLC38A4, SLC4A1, SLC5A4, SLCO2B1, SLITRK5, SLPI, SP7, SP9, SPATA22, SPATA4, SPPL2C, SSX5, STAC2, STMN4, STX1B, SYT15, TBATA, TBX4, TEX35, TFF2, TIPE3, TLX1, TMEM132E, TMEM174, TMPRSS5, TNFAIP6, TNFRSF18, TNFSF14, TNFSF4, TNNT3, TOX2, TPPP2, TREML2, TRIM50, TRPV6, TTLL2, VRTN, VSTM2A, VSX1, VTN, WEE2, WFDC8, ZDHHC22, ZFR2, ZSWIM2
